Gene lists read by software from the paper's tables and supplementary files (Rummagene). Names were converted to human gene symbols, whatever the organism studied; row order is not kept.

Genes (1094): LZTS3, VEPH1, DACT3, PON2, RBPJL, ANKRD31, ATP7B, USP43, DST, NKD1, RBM46, RHBG, MAP1A, SHISAL1, LAMB2, SLITRK3, NAB2, TENT5C, PIEZO1, PTPDC1, TMEM114, ZNF853, FKBP11, LYNX1, ARHGEF26, HACD1, SEMA4C, IGSF9B, GCNT7, PSTPIP1, GJA5, HSD11B1L, TBC1D30, SERPINE1, TMEM253, HYAL3, ROBO2, GUCA2A, ACER2, CCKAR, NKX2-2, OVGP1, HOXA13, NXNL2, DHRS13, AMOTL1, PLEKHG2, SLC26A3, VCL, TSPOAP1, CNTN1, CHGA, KLRD1, GABRR3, RPE65, STOX1, RAB17, LAMC1, CAND2, PLEKHA2, FGF9, PRSS33, MAP7D2, RYR2, MOXD1, SLC9C1, CORO1C, ARHGAP20, EXOC3L2, DNAJB5, DNAJA4, SGO2, TGFB3, ARHGEF10L, BPIFB6, CAVIN1, NPY1R, FFAR2, CALML4, LOXHD1, CYRIA, ARG2, SYT3, NFATC4, F7, GRIK5, ALDH2, ALOX12B, C11orf86, SORCS2, SGCB, NMRK2, TEKT5, GLIS1, PRIMA1, MFSD2A, GSTA1, BAG2, RGMA, ETV7, DIP2C, MTSS2, RTN4RL1, ACTA1, WEE1, C6, ADAMTS8, ADAM11, GFOD1, WSCD2, FN1, CCDC179, SPRED3, CCN1, MYH1, TRAM1L1, STYXL2, HOMER1, IP6K3, CFI, EVC, KCNG1, AUTS2, FCER1A, ALDH1L1, CCDC9B, FMO3, NPM2, COL15A1, APBA1, HABP4, CACNA1S, SAMD4A, GNB5, KCNIP4, DBN1, FRMD6, TACC2, MYRIP, ATP2B3, TSPAN33, CLCN1, RASGEF1A, ANLN, TRIM2, DLGAP1, CTXND1, SLC66A3, APOH, ENTREP3, KCTD7, LIF, ERC2, BEST4, PNMT, MTMR11, AEBP1, IRX3, PLPPR2, IL2RA, TOX2, SLC16A2, NOX5, PRKAG3, ABCA5, LRRN2, CEACAM16, ASB10, NEFL, TMPRSS6, TMEM238, PCK2, DISP3, TUBB6, FHDC1, PNLDC1, MATN3, CORO6, NRAP, MYOZ2, NPR2, GLDN, LTBP2, CCL26, FSTL3, H3C6, PNPLA1, BOK, KRT10, MAP6D1, NAV2, CRISPLD2, CCDC122, AKT3, OTUD7A, TMEM132E, TSHZ1, CFAP74, PCSK1, MYOM2, NOX1, FAM124A, ITGA7, ADAM28, ARHGDIG, FAM131A, CHMP4C, RASL11A, ADRA1D, RNF208, OAS1, SYNGAP1, SRRM3, SYPL2, PLXNA2, MPZL3, NUAK2, MPPED2, INPP4A, SPRY3, CPS1, MED12L, TAF7L, CASP6, ANO6, CRB1, CFAP100, RAPGEFL1, ADCY5, PKNOX2, TSKU, ISX, SLC16A10, KCTD15, RASSF3, SORBS2, BCL2L15, NT5C1A, LARGE1, GJC1, MCAM, CFAP69, CCNB1IP1, RANBP9, MGAM, IGSF11, BTNL2, GZMA, CNTN4, GRIN3B, SLC25A35, COTL1, PSEN2, CACNA1G, KCNB1, GYG2, PLA1A, CEL, NIBAN1, RFX6, SVIL, MMP12, MYO18B, PTX3, TBX19, C2orf15, RBM38, NCAM1, RUSC2, NR4A1, HOXA5, TGM5, CCDC136, PLPPR3, TRIM54, RNASE1, CACNA1C, CHIA, MYOZ3, HAPLN4, EMILIN1, RYR3, NCS1, EFEMP1, PPP1R3G, ATG4A, PKD1, CREB3L1, GABRB2, TMEM94, HBB, SPINK1, SLC25A41, CTIF, NUDT14, GRPEL2, C1QL3, PLCL1, TMPRSS4, TMEM179, PALLD, HAP1, NUPR1, NACC2, DCBLD2, ELAPOR2, CARNS1, CELSR3, CDK15, KCNMA1, RBPMS2, REG4, LYZ, ACVR1C, HOXB4, SLC2A6, ERO1B, HS3ST1, MAP3K20, SERPINI1, CPA5, KLHL23, KIAA1614, SLC5A12, TNIP3, TUBA1A, PHLPP2, CSKMT, KAZN, SLC8A3, PDLIM4, EML1, TBX3, CPAMD8, SLC35D3, EN1, NR1D1, IFNA1, PARM1, ENPP6, PUS7, ANGPTL2, PRRG2, KBTBD12, FAM171B, OBSCN, HOXC8, TPH1, LYPD3, LHFPL4, FNDC1, ADARB1, UBXN10, TTC6, OPALIN, SUSD1, ABL1, RALGAPA2, COCH, NUMBL, HPGDS, PRKG2, PRDX4, PEX11G, ASNS, SPARCL1, PTH1R, S100A14, CSPG4, QSOX1, CNTN2, OTC, MYBPC3, PLB1, PIMREG, SYNPO2, CNR1, LARGE2, HTR1B, EPSTI1, ARHGAP8, ACTA2, RAB26, SLC25A25, PSAT1, DUSP3, H2AC6, AP3B2, SBSPON, CDHR5, EGFL8, THBS4, NHERF2, SLC6A19, HDC, ITGA9, TAFA2, USP18, INSRR, F2, LRRC3, POPDC2, CARMIL1, MTTP, SERPINE2, LAMA4, ABI3BP, DCBLD1, EHBP1L1, RPH3A, COL4A2, TMEM98, GPR65, LRP1B, RPL3L, GALNT17, KCNQ4, SOBP, LRRC27, SAMD7, LTC4S, CPLANE1, VWCE, AARD, SORCS3, ELOVL2, SLC29A4, PAPLN, TNS1, TP53INP1, CACNA2D2, CACNG1, REEP1, ADGRL1, SLC30A3, CD109, LHFPL1, HSPB1, THEM6, NAGLU, TMEM225B, GADD45G, RGL3, SCN1B, KIRREL1, ITGA1, YDJC, SYNPO2L, SI, BDKRB1, ACTN1, CTSL, GDF6, NCKAP5, GNA12, FBXO40, HK2, DMXL2, AMBP, GPR179, ERMP1, ALAS2, PDE3A, NRP2, UBE2QL1, INPP5A, FABP2, GPR17, LYPD8, GCLC, CILP2, MICAL3, TNNI2, POU2AF3, TRIM69, PDE5A, OPLAH, APOA4, HOXB13, COL4A5, CAV1, ETV5, MIOX, COL8A2, ARHGAP18, XCL1, HUS1, PRDM6, CACNB1, TMEM132A, PRDX5, CD207, CCNP, KIRREL2, PLA2G4F, ACOT6, C1orf87, SPTBN4, NEXN, PITX1, ATP6V1B1, POMGNT2, ATP1A2, TNNI1, TP53I11, ASTN1, DKK3, TBXAS1, AOAH, APLP1, ZNF532, NAT14, GABRA2, TMED6, CPLX2, TMEM47, HOXA3, STK32C, PPP1R12B, SLC6A17, VGLL2, ZEB1, COL6A5, ANKRD23, SMIM13, NBL1, PPP1R12C, DYRK3, PARD3, SERPINA1, KIF21A, GPBAR1, EPHA7, ENPP4, DYSF, FST, BOC, SH3D19, PLXDC1, SH3GL3, ACR, KLHL29, SLN, BMP7, SERPINB6, ABCG4, EEF1A2, GNG4, PRKCB, KRT4, ENAH, SST, HAAO, RAP1GAP, WFS1, PLCB4, SHROOM2, TKTL2, GRAP2, NT5E, CFTR, KRT80, MAP1B, SLC29A2, FIGN, LDLRAD4, TOB2, SYT17, BRSK1, HIP1R, GUCY2D, NLGN1, PYGO1, GREM1, LSMEM1, WNT8B, CELF3, IRX5, NEUROD1, OAS2, NBEA, CERCAM, ITIH4, PHLDB2, MASP1, ZNF697, ACTB, SMPD3, ADCY1, MAP3K5, LMNTD2, IGFBP1, HSBP1L1, PXDN, KLHL41, TRIM67, POU6F1, HOXB6, SCTR, SV2C, SMIM45, NKX2-3, TRPM3, CTSW, CRHR2, NR4A3, MLNR, DGKB, DDC, SCARA3, CEACAM20, CLHC1, SRF, TDRD1, SH3PXD2A, NRTN, PIK3R3, FOXF1, PRICKLE2, GLT6D1, ANKRD34A, CBS, UNC5A, TEAD3, ABCA3, RFX2, IRAG1, AQP6, RGS2, TBX5, CD244, CFAP54, DPYS, KCNMB2, TNNC2, WDR72, FAM169A, C8orf89, UMODL1, SLC30A2, GPR20, MEIG1, LY6G6C, NIPAL4, NAP1L3, HOXD11, SYCP2, SH3BGRL2, ANKRD13B, PPP1R3C, RRAS, FAM228B, PRSS35, AKAP6, TMEM38A, CAPN3, RILPL1, EPB41L4B, CLMP, TMEFF1, SULF2, RHOB, SGK1, BHLHA15, PPM1J, SDC3, DAAM2, PHLDA3, MET, ENO3, MYL2, ITGA8, PDLIM7, PAPPA2, MYB, KANK4, PRKAG2, PDE4C, HES1, RASSF10, PFKFB1, SLC28A2, SULT2B1, GNAT1, DNAAF3, MARK1, ZFPM1, GSTM3, PLEKHN1, FHL1, RGS11, KANK1, CYP1A1, LOXL2, MIMS2, CCDC13, MACF1, KIAA1755, HPCA, PLIN4, RASL12, DCHS1, FSCN2, DPYSL3, GJA1, JCHAIN, ZDHHC8, TTBK2, PDZRN3, MARCHF10, GRIA4, LYPD1, CDH13, WWC1, PCP4L1, RNFT2, SLC51B, MYLK2, ENPP7, SYNC, VTCN1, FADS3, MSC, MYOCD, ALDOB, CDX2, SCGB1A1, CCL21, HOXB2, PPP1R36, NMU, STX1A, PANK1, TAMALIN, TMPRSS3, PLEKHH2, TENT5B, NHS, RARRES1, SOX9, FBP2, CCDC92, TRIP6, COL5A1, CLDN15, C1QC, RBP2, SLC35F3, EMID1, GDNF, SLC4A3, RCAN2, FAT4, YPEL1, CHGB, TRPA1, ADAMTSL5, ADCY9, KCNQ2, SOX5, RTN2, PRKN, C1orf185, HSPB6, COL12A1, TSHZ3, PLA2R1, PALM3, GCSAML, MOK, QRFPR, SLC9B1, ZBTB47, DGKI, PSMA8, CHDH, PHF19, ROR2, RND1, RORC, PKNOX1, ACTN2, GLI2, CKMT2, BEND6, NPSR1, RIPOR3, TSPAN18, DCXR, EEIG2, TMEM200C, PEA15, NTRK3, SLCO4A1, PGAM2, RAB23, NELL1, MYO1B, TPO, MSI1, CFAP299, PLEKHD1, PXT1, AMZ1, TNNT1, SAMD12, DUSP1, ADIRF, CDKN2C, DNAJC22, KDR, EHD2, PTGES3L, TPPP, ACBD7, RHOV, INSM1, SNORC, SEC16B, SLC39A11, SGCD, FEV, TRIM47, TBX18, HS3ST3B1, CABP7, UNC45A, JRK, C3orf70, EGFR, IL33R, INAFM2, PTGIS, MGLL, RPS6KA2, HS3ST3A1, MYT1, S100G, LRRC4B, PKIG, PRKG1, ITGB1BP2, MAST2, LLGL2, CLDN6, FADS6, FOXF2, XIRP2, CIART, IRF6, GPR155, ZYX, COL19A1, PABPN1L, MAP7D1, SAXO3, STAC2, HHATL, MS4A12, CARD14, MYLK, GYG1, NCALD, DCUN1D2, WFDC1, RAB20, SERTAD4, ATOX1, MN1, COL4A6, IL20RA, CAMK2G, TRIB1, TLX2, C1orf53, TRIM72, KLHL40, CDH4, MAST4, PAQR8, EPDR1, CPE, MYH7, POPDC1, GPT2, CPNE4, WDR64, NTF3, MCF2L2, SLC13A4, TPM1, SACS, MARVELD1, SLC1A2, RAB31, COL6A3, GTF2A1L, CMYA5, CYTIP, DNPH1, HOXB5, TMEM184A, TAGLN3, PLCD4, MAMDC2, SLC17A1, NPTX2, GRAMD1B, PTCH2, KCNH2, CHST3, DGKG, SYTL3, CAV2, GADL1, MT1A, KCTD10, CDC42EP1, FAM20A, SLC27A5, MT3, FAM221A, ESRP2, GATA2, CFAP90, DSTN, HAPLN2, PCDHGB1, ASB2, LRRC43, KCNS3, SYT11, FBXO16, SLC4A4, CACNA1A, MAP2, GUCA2B, SPSB1, ITGA5, TNN, SULT1C2, KCNA5, XKR4, NRCAM, MRGPRF, THPO, CPED1, TNFRSF12A, PEG10, ATP10A, ADAM19, OSR1, CPT1B, SORD, ERP29, CASQ1, RNF17, NXPH3, CDCP2, C1QA, ZNF883, LRRC24, CSDC2, C1QB, DZIP1, IL5RA, ADCYAP1R1, CBR3, NRG1, MATK, SPHKAP, PLXNA4, GNAZ, UCP3, BRINP2, FBLN7, PPP1R12A, TACR1, HACE1, AFAP1, KCNK4, TENM4, STUM, CACNB2, NKD2, MTARC2, HOXB3, FLNA, IGFBP2, TEKT3, ACOD1, MAMLD1, TEX35, REC8, CALD1, ASIC4, FLNC, PBXIP1, ARTN, SLC26A6, MESP2, ADRB1, CHD5, CACNA2D3, BMPER, GFRA4, SMCO3, GPRASP2, RAB37, CFB, GBX1, DENND2B, TESMIN, TMEM213, GNMT, NID2, LRFN5, IGF1, IFI6, NHSL1, SMTNL2, SCGN, EIF4G3, DSE, CRYM, NRG4, CYP2F1, TUBA1B, QPRT, RCAN1, HCN4, CACNA1H, PPIF, ZCCHC24, TRH, TRIM6, PHF21B, TNC, DYDC2, NOSTRIN, CREB3L3, HID1, SEMA3F, HOXA7, CNTNAP1, ZNF683, ARHGAP23, FYB1, PTGER3, CACNA1D, GJB2, ELN, ADAMTS9, COL4A1, HPD, KCNE1, TM4SF18, NTSR1, GNG8, CXCL10, IL6, LOXL3, CCN2, SNPH, TMEM132B, EPB41L4A, HOXA9, LRATD2, ATP2B4, SORBS1, PFKFB4, DIO1, IL18R1, KMO, PKD2, TGFA, GATM, OAZ3, DNALI1, BBS1, LAMC3, SSTR2, CFAP300, MFHAS1, CRLF1, TLN1, RPS6KB1, CRYAB, MTMR7, DMKN, CTH, ABCC8, ARHGEF37, LRMDA
Column: Data_Sheet_2.XLSX-Table_S8-Unnamed_4

Genes (351): UCP3, S100A2, CXCR5, SCGB3A2, PLEKHG4, TMEM163, CADM4, CFAP161, SPTLC3, SPX, SATB2, ERC2, ZNF37A, CHST8, XCR1, MAP2, PDE4C, CLEC12B, DDN, HSD11B2, DSG1, CAPN2, CHRNB3, WNT8B, ACHE, CD19, ARHGEF10L, TEX35, SLC10A6, PC, PRDM16, ALDH1A2, SHISA2, PLCXD3, TREM2, PROM2, FIGNL2, RGS22, MDFIC2, FHIP1A, CCDC179, HHIPL2, ST8SIA6, POPDC3, RAMP3, CCRL2, HAPLN2, CCDC181, GRB14, ST6GAL2, AIFM3, CDCP2, GAL3ST2, MAP1LC3C, ADARB2, FCAR, FAM89A, LHFPL7, MYH3, GPR141, RFX2, HOXD10, SEMA5A, AMIGO2, SLC2A6, PAEP, PAPLN, CUBN, RNASE1, MEF2B, MAST4, RASGEF1A, MLNR, PLAC9, CRIP3, ERP27, TBC1D32, PCOLCE2, TUB, CALB1, CLEC4G, HOXA5, DMKN, LBP, ENDOD1, TRPV3, GKN1, ADAM7, CCR10, CXCR3, OR6N2, GPR27, CNDP1, DMC1, TTLL6, PTPRU, TSPAN1, EVA1A, CDH8, BRDT, ETV5, MS4A1, KRT40, FMO1, CDHR1, SGK2, NOL4, SFRP5, SERINC4, PGA5, HOXD4, ST8SIA5, IFNA1, CCL4, ADCY4, NKG7, ABCA4, TKTL2, ATP8B3, CES5A, PNMA2, RNF17, GABRE, TMEM132E, FAM43B, HOXB9, FCRL4, TNFRSF17, PADI2, ADRA1A, KLRG1, CWH43, PLCB4, FASLG, ZP3, DMP1, ERFE, ECRG4, GZMA, FAM133A, LYZ, IL18RAP, BAG3, ADGRE3, GSTT4, WDR72, CCDC24, MGP, CAPN11, EHD3, SCAND3, TMEM255B, SLC47A1, SWAP70, ESR2, S1PR3, BFSP1, PHYH, SORCS1, SPIC, C8orf89, AP3B2, GZMH, SFTPD, DNMT3B, VPREB3, RNF223, GRIP2, LRRC19, MELTF, GALNT8, GP2, INHBC, WDR64, FCRLA, S1PR2, HOXA13, FETUB, SERPINB2, TNFRSF11A, MFAP4, CACNG5, TFF1, VSNL1, MROH2B, RAX, SULT1A3, PRRX1, SHF, MAPT, LTBP2, CHST10, RGS13, CHAC1, HSPB3, CTRL, TMEM25, THBS4, DSC3, WFIKKN1, DPPA2, PLSCR4, CLDN8, CLMB, AFF2, DYNLT5, DAGLA, HOXD13, FICD, LTF, CHN2, ASIC1, CD79B, DOK2, AMBN, FGF10, TOMM34, SLC24A5, KLK1, SLC13A4, MYBL1, BCL7A, GAREM2, PRDM8, TMEM215, TSPOAP1, CXCR4, CYP4B1, CYP1A1, TFR2, UMODL1, SPMAP1, ST3GAL1, HMGCS2, MLN, ZNF133, SOX5, C6orf52, EPHA3, PIWIL3, HUS1, PLA2G2A, TFCP2L1, MOK, SERPINF1, NPM2, IGSF9, HOXB7, SLC9A4, ELAVL2, WDR59, CNR2, PAX5, CNNM2, CCDC122, ZMYND15, HOXB13, OVGP1, LMO2, SFRP2, CALHM6, GABRA3, CLU, SLC44A5, TRIM34, CRYBA1, CA12, CRYAA, SCD5, GPRC5B, MMP7, UGDH, SPINK5, PLA2G2F, PPP1R14C, B3GNT7, DNAI4, MYEF2, PLAG1, NTMT2, GLB1L2, PTPRQ, IGFBPL1, DIO3, PPARG, NTN5, HOXD8, C1RL, SH3BP4, AMZ1, PDE8B, ATP1A4, HOXB6, CASQ1, ITGBL1, RGS21, CLEC17A, PRRG1, CA1, TNFRSF13C, TSHR, SULT1E1, HOXA9, RNF150, NUAK1, FCRLB, SPTSSB, ABCA12, KLK11, ZBED2, PRDX6, BATF3, MAP3K15, HOXA11, EBF1, DEFB1, ANG, C12orf75, SEC14L5, GJB3, LYZL6, ELL3, C8G, CLTRN, ALOX12B, WWC2, ZBTB7C, COL8A1, AFMID, HPGD, GREB1, GLDC, NME8, RNF144A, ASTN2, PROX2, MS4A7, GTSF1L, FCRL1, THPO, HOXA7, EDDM3B, FRAS1, FOXD2, BLK, DYNC1I1, LDLRAD1, ANO5, F13A1, PCDHGB1, HOXD11
Column: Data_Sheet_2.XLSX-Table_S9-Unnamed_4

Genes (240): ZBED6, GNPDA1, PDXK, CLNK, MATN3, NEFL, DYNC1I1, ZNF133, CCDC171, PLA2R1, ZBED2, RHPN1, CCDC24, CBLN4, SLC5A2, LRP11, TMEM255B, C1orf54, SCD5, SLC25A41, MEGF10, TUBA1A, DNAAF11, NPM2, H2AC4, GPR101, PGA5, KERA, CDCP2, SCX, HHIPL2, LPCAT2, RFX2, CCDC38, FCER1A, EIF2AK2, TMEM132E, SLAMF8, NTN5, IGFALS, TFR2, ACER2, ENO4, SERHL2, NEK11, HAPLN2, NME8, GAD2, DNTT, GRID2, VWA3A, INPP4B, MT-CYB, RNF17, SLC6A12, GP2, HPGDS, SLC14A1, MPEG1, CBR3, BMP7, SORCS1, MAP3K2, IFIT3, IFI6, CCDC154, DOK5, WFIKKN1, GPR179, KCND3, XCR1, DMP1, CHST9, FLT3, OASL, NPAS1, IL23R, ALKAL2, B3GNT5, CFAP54, KLHL40, SLC3A1, VWA3B, LIFR, ODAD2, MROH6, PDCD1LG2, HAP1, PRSS12, CRYAA, HBB, GPX3, HSH2D, CCDC179, SLC13A4, RAB7B, RASGEF1A, ABCA4, ANXA10, HERC6, MX2, DAPK1, GLOD5, IFIH1, CSF3, CLDN15, RDH13, RUNDC3A, AGMAT, FRMPD2, ST8SIA5, OAS2, HDC, TRH, ACTA1, CACNB4, CLTRN, TLR2, FMO1, CNDP1, EPSTI1, LYPD6, GPR141, CRABP2, SPINK5, SLC9A4, HOXA13, CATSPERQ, ERP27, SYT2, EPHX2, CD207, DLGAP2, DNAAF3, ZP3, TUG1, DMGDH, SRD5A1, CCDC158, CAMK2B, SLC17A8, NR1D1, PLIN5, MAML3, LY6G5C, LYZ, MAPT, NR4A1, PLA2G2A, TTC6, NAP1L5, PROM2, DMKN, ISG15, MYH3, GKN2, TKTL2, STEAP1, TRIM6, MAMDC4, SPIN3, ASZ1, IFI44L, HMCN1, HOXD1, ERC2, IFIT1, CPT1B, ELL3, CMPK2, RAG2, KLK11, THBS4, MX1, FLYWCH2, AFMID, PRDX6, TFEC, PLCXD3, L3MBTL1, EMX1, XIRP2, NAA11, BBOX1, PLBD1, RIGI, KLRG2, UNC5C, CYP2W1, RSAD2, NRARP, SCRN3, MLNR, EPPIN, SLC43A1, OAS1, ATP12A, AQP8, NYAP2, LBP, CLEC12B, OSM, GRIN3B, PDE4C, WEE2, ECRG4, RBFOX3, WNT8B, TRPV6, XRRA1, IFI44, PABPC1L, IL17F, SLC66A3, ATG9B, INPP5J, HOMER2, GALNT8, AP5Z1, FAM111B, HMGCS1, DPPA2, ESR2, ITGB3, NICOL1, TUSC3, METTL27, IL2RA, LSMEM2, PLAG1, A2ML1, CYP1A1, PHYH, GNRH1, GKN1, SYCE1, P2RY13, HERC5, C3orf85, GPR34
Column: Data_Sheet_2.XLSX-Table_S10-Unnamed_4

Genes (237): SLC3A1, COL28A1, NR1H4, SORCS1, C11orf97, RXFP1, ST8SIA5, TRIM29, CAPG, AADAC, SPAM1, SERPINB6, ENPP7, GABRD, AVPR1B, NR4A2, CLTRN, GRM4, FCER1A, TAT, JAG2, C1orf54, SLC28A2, ZNF883, NKX2-2, SCD5, SAMD14, SLC13A4, PBX4, CBR3, CACNB4, B3GNT5, DSG3, STEAP1, OSTN, ST3GAL1, HDC, SLC18A1, FSHB, UPP2, NLRP3, ITIH3, TMEM40, BAALC, ST6GAL2, SLC6A2, SLC5A8, PLA2G2A, DNAI4, GABRB2, TFF1, RNF17, CACNA2D1, ZNF683, MT1A, DPPA2, STC1, DYNC1I1, ZBED2, IL18RAP, MAMDC4, NR4A1, GNE, IGF2BP3, CIMAP1D, SLC51B, SLC9A4, ILDR1, GPR34, PDE2A, PAPPA2, CAPN13, FGD2, AIF1, HSD17B11, TLR2, LRATD1, EVX2, NPPC, XCR1, MYBPC3, LSMEM2, HES2, SNCA, ARL11, PABPC1L, IL2RA, INPP4B, CXCR3, CBLIF, SLC5A2, SLC12A8, ETV5, CST7, RASD1, TKTL2, PLCXD3, ME1, TMEM244, CDO1, TFR2, TACR1, XCL1, FRAS1, SAMD3, THEMIS, CCRL2, SCNN1G, KRT35, CCR5, HLA-DRA, BFSP1, KRT36, TPMT, SERPINA11, CRTAC1, GPX3, HOXC6, HOXD12, TNFRSF11A, PGA5, BATF3, GNPNAT1, RUBCNL, ICAM3, GMFG, REG4, RAB7B, FOXN1, ASZ1, DOK5, PARM1, PLIN5, CCDC122, EVX1, FAM227A, PITX2, MCF2L, MYH3, BEST2, EPPIN, GRIN2D, SERPINA1, CLEC7A, NEUROG3, TXK, CD300C, CCR9, GPR141, DMGDH, ACOD1, RIBC1, ADRB2, C20orf202, ADCY1, ALDH1A2, ASIC1, LDLRAD1, ANKRD35, CASS4, S1PR5, HHIPL2, GPR179, SPN, AFMID, TTLL6, FRMPD1, CCDC154, PRKN, FETUB, MLNR, TMEM44, RBFOX3, ADGRG3, RIMS2, ACADL, ENDOU, MS4A7, KLHL13, CREB3L2, RFX6, RASGEF1A, CDH3, EBI3, CTSW, SLC10A2, PSTPIP2, CELF3, DMKN, ATP12A, NTN5, KERA, SLC17A7, UBASH3A, MMP3, SCN1A, HOXD13, HAL, SLC38A11, PLXNA2, YBX2, CNDP1, ACER2, GABRE, CLDN10, NOS3, CRYAA, APOC3, RHPN1, DNTT, ARSB, IGFALS, MSMB, SLC2A10, GKN2, PGLYRP2, FAM111B, CCDC24, DMP1, LRP12, CAMK4, DMRTA2, LYPD1, CLEC12B, CCDC179, CD244, CCR2, BHMT, NYAP2, BDKRB1, ENTREP2, DLGAP1, EDA, AKR1D1, AGPAT4, CLNK, TCN1
Column: Data_Sheet_2.XLSX-Table_S11-Unnamed_4

Genes (101): BATF3, RNF17, TKTL2, SLC13A4, DPPA2, PRF1, ACOD1, HLA-DRA, IFNA1, GPX3, PPFIA3, SORCS1, CLEC7A, ENPP7, SLC28A2, CHRNE, DYNC1I1, CNDP1, INHBC, NTN5, AGMAT, ENDOU, IL18RAP, NPPC, CALHM6, HHIPL2, CXCL11, ERC2, MAMDC4, CCR2, MEI1, GRIN2C, DNAAF3, THEM6, GPR27, PLA2G2A, CNP, MYOM2, SCD5, ADARB2, MDK, CLEC10A, PGLYRP2, ZBED2, SLC10A6, PSTPIP2, CXCR3, RASGEF1A, SPN, ZNF133, CHRD, IL27, ARL11, TFR2, ESR2, DMGDH, CXCL9, NFAM1, SLC9A4, FMO1, GZMB, NPM2, SLC3A1, CCR5, RIMS2, TRPV6, GALNT8, ATP8B3, AFMID, ACHE, NME8, CTSW, FHL5, FRAS1, KRT35, MORC1, PLPP4, MYH3, ETV5, CAMK4, ESRRB, SNCA, DMP1, MEGF6, ANXA10, ZNHIT2, NKG7, FETUB, ST8SIA5, MT1A, DNTT, WDR35, AQP8, KERA, XCR1, WDR64, C20orf202, AKR1D1, PLIN5, AP5Z1, MLNR
Column: Data_Sheet_2.XLSX-Table_S12-Unnamed_4

Paper: PMC12711528
